Paper: PMC7696312
Source: Rummagene, which extracts columns of genes from supplementary tables. Genes are given as human symbols even where the study used another organism, and not in the table's order.

Column: ijms-21-08571.nxml--Primer
Caption: normalised to the expression of housekeeping gene HPRT1 (for primer sequences see Appendix A, **Table A1**)  Primer sequences used for detection of gene expression in qRT-PCRHPRT1COL2A1COL1A1TLR4MMP3MMP13
Genes (6): TLR4, HPRT1, COL1A1, MMP3, COL2A1, MMP13
